Gene lists read by software from the paper's tables and supplementary files (Rummagene). Names were converted to human gene symbols, whatever the organism studied; row order is not kept.

Genes (1914): IRX5 SERGEF PRCC CPNE5 CSRNP1 TMEM235 NOP16 UBE2W PTPRJ UBTD1 COL23A1 NARS2 RNF24 PARD6B CMC2 ANKRD54 ZCRB1 POM121 SLC36A4 TSNAX LAPTM4B SNX2 CYTH4 GLG1 PCSK5 TAF1A TAMALIN ZFAND5 APPL2 C6 RER1 LRRC47 KLF13 HOXA7 IL20 KLHL8 MPPED1 CTPS2 THOC5 DCLK1 FZD3 KCNH1 RBM17 YPEL5 MAPK3 REPS1 CTNNBL1 SIN3A RUMY1 DAPK2 UBE2V2 ALS2 ACTL10 MOSMO MEF2B TXNDC11 MOG RFNG NEK2 NMD3 RBFOX1 EDIL3 HS3ST3B1 CDH22 SLC1A2 EFCAB5 BCOR NAA60 C2CD5 IST1 BRD7 MFHAS1 PPP1R35 GRM7 NT5DC2 UNC50 TPK1 TREM1 CDYL TRIM14 PHLPP1 SSBP3 FCRL6 THOP1 CLIC4 HOXA10 ATG9A UXS1 CYP1B1 GIMAP5 PAK2 GALC ATP11A USP31 SEPSECS SOWAHA GABBR2 ZCCHC14 ABHD14A FLI1 CYB561 NNMT NELFA TNFAIP2 SPRTN VEPH1 EVC GAB3 FYB1 FAM228A SLC4A8 GLT1D1 NSD3 CD24 FOXN4 THBS1 TOM1L1 SPDYA TLX1 SATB2 TSLIG3B MYO1B TBX15 GXYLT1 BIK KLHL18 CCSER2 GAS2L1 UBA5 SKAP1 TTLL1 IFNGR2 FGD1 GOT1L1 ZFTRAF1 TRPC5 C1QTNF3 RRN3 DLG5 KCTD1 CUX2 ITGA7 OSBPL10 MIER1 FAM107B MICAL2 RBM34 GAB1 TRIL PDE9A LCP1 DOCK7 SLC25A1 HES7 MAP7D1 DMRTB1 DCUN1D5 ERO1A ELK3 ROS1 E2F7 SLC6A9 CCDC15 ATG9B PTPRZ1 LCP2 SLC35D1 IL17RB ABHD17B RSPRY1 SPRY2 PHEX ADORA2B ATP7B SYNPR SPATA17 KRTAP5-2 ADAD2 ZFP91 SLC1A3 SLC41A1 PXDC1 ZFHX4 PAXIP1 PHF21B EBF4 FAM13B HUNK PHKA1 CORO7 CTDSPL PAQR4 CCDC148 DYNC2I2 ABAT IFT54 LETM2 PDZD9 STYX C2CD2L PTPN3 EPHB1 BAG4 CCM2L SLC16A6 RSAD1 SPEF2 NFIL3 PAWR MRPS35 MRPL40 FBXO41 FLII RXRA SYT10 PRDM6 CELSR1 CALN1 PGBD5 KRT6B PPM1L GPATCH1 DEUP1 CDKL4 AGFG2 GRM4 VSTM4 MCTP1 ST7 SLC22A3 MRPS33 PARP3 MRTFB ST6GALNAC2 KRT7 SH3BGR KCNK1 GPRC5D CALB1 EYA4 CNOT11 HOXA11 COL4A3 MAGEE1 ABCG5 CDC42BPA IL12RB1 RUVBL1 TRPC7 EPS8L3 TEKT5 PIK3C2B TOX3 OLFM1 ABCB10 ZBTB34 VTCN1 LEPR RNF222 LONRF1 ARHGAP26 MAPT COL13A1 SHC2 CEP128 NFASC PNLDC1 LRGUK KPNA4 ASB7 SORBS2 XRCC4 KBTBD11 WDFY2 FAM117B PKN1 BID EVC2 SEMA4D MIEF1 HEATR1 SLC25A31 TMPRSS4 LAGE3 FBXO40 KLF7 LCE1B ADAM22 ALPK1 TTC3 SETDB1 RGP1 NOP14 SRSF9 GABPA ADAMTS20 SAXO4 RGS3 UVSSA LCT RBM14 PARG TSPAN12 FAM78A CERS4 CHAF1A RAB11FIP5 CDH23 PTPN14 SLC25A27 ALG11 FRZB CBLN1 PACSIN1 FAS PLCH2 PALM2AKAP2 PIGQ EVPL GPATCH2 SOCS7 TMEM14C DCP2 PRKCZ CENPW KIRREL2 ETV6 EAF2 SMYD2 LMX1B ADRM1 VTA1 BPTF KIFC3 CACNB1 CAST DCN DIABLO EBF3 PYURF OSCP1 MLIP ACER1 CDKN2C NPAS4 SORCS1 TATDN1 CIBAR2 GTF2E2 ABL2 PROCA1 METTL15 BRPF1 KNTC1 PRKAA2 C1QL1 CCDC30 CDK10 MPP2 PRPF40A ADRB3 RHCG WDPCP GTSE1 IAH1 ANKZF1 GAL KIDINS220 FOXP2 VWA7 HOXC6 FAM131C MRPL17 GIN1 FGF1 SGCZ NTF3 RASAL3 MLST8 MRPL36 FAM110A LHX4 PPP6R2 MYO10 STK32C ASGR1 HELQ KRT73 ANPEP WRNIP1 ZC3H12A TTC38 PDE6D TMPRSS11F GET3 PHF23 EFCC1 ABCB8 ACYP2 TRAP1 HIPK1 TUBB4B TMEM232 HMGXB3 USP28 CLIC6 SMAD1 MYCBP2 CNOT4 NLK TAF11 CHN2 MATK RPS25 ZBTB7C JAK3 FBLN7 CHD1 NFATC2 ADCK2 RASAL2 TXNDC9 CNTROB R3HDML ANO10 AMOT PI4K2A TPCN2 RCBTB2 MRPS18C LZTR1 VAPB SLC38A9 PLVAP VMA21 SH3PXD2B PPP1R12C LDOC1 GABBR1 SUN2 ST3GAL5 TSPAN9 STXBP2 RGS9 ITGA4 WDFY1 PLRG1 PRKAB2 TMC2 ULK2 WDR83 BNC2 FAM53B IGSF21 HSD17B2 OPLAH CCDC88B TBC1D2B TMEM186 FAM120C MTCH1 RPL19 LRRC32 SRRM4 SUV39H1 SPPL2C CENPN ZZEF1 HIF3A CDH5 POLK SPEG PRKAR1A SPAG6 AAMP SLC35E4 MYO3A TBX2 SLC1A5 MYO1A XPO1 PUM2 EIF4E2 HNRNPD QDPR SRPX FBXO24 MYLK4 INA ANP32B FEZF1 LGR4 ANKRD33B INF2 CHD8 LOXHD1 ERGIC3 ARHGAP30 HOXC5 SARNP FGF8 GDPD3 NRG2 NEDD9 CDC42 TSPAN7 SOBP CASR TIMCC GPR45 GTF3A ATP8A1 UBAC2 MAP3K15 LZTS1 LDB3 TLE2 NFKB1 CRB2 MYH7 HTR1D MALSU1 PHOSPHO1 MRPL52 WSCD1 CEBPD RFC2 NTN1 PLEKHM3 G6PC2 ASCC1 EYA2 PDE8B SPTBN4 EXOC4 PLXND1 PBX4 SHROOM4 COL6A6 MYH7B CACNG4 RANBP2 PGM5 VIT PSD FRAS1 DTD1 SULT4A1 CRTAC1 HOXA9 POGK ISM1 VGLL2 CCNF MAP3K3 SESTD1 IGDCC3 KIF13A VAMP3 RHOH SNTB2 MTG1 PRDM16 RASGRF2 SETD5 ANXA3 KRT31 PLK5 SLC9A7 RACGAP1 KCNIP4 SLC38A8 MED17 MSRB3 MGST1 SLC11A2 PKP2 RBP7 MEGF11 PRLR CD163L1 PPIL1 MED25 NABP2 PPP1R3D CALCR RPL23A DNAJC1 TMED1 HMCN1 RAB5A ARAF CD46 ATG2A HNF1B MTMR3 ACAD11 FOXF1 COLEC12 SEMA3A CGN KDM5B TGFBI CNOT6 PARD3B TIMP3 LINGO1 NVL RPS21 LRP4 TSPEAR CILP2 JAZF1 DYRK4 SHH ATXN7 HSPG2 PCDH11X TMCO4 LMX1A EPCAM SH2B2 POU6F1 OLFML2A ECT2 DNM1 SACS TRIM47 ARMCX4 PROX1 ARHGAP19 BSDC1 YARS2 SYNPO KCNB1 CPB2 TAF6 DCAF13 ZFHX3 RHOA ACSL5 IMMT GNG4 GNS PHLPP2 PCBP4 GNAI1 TNPO3 SLC39A11 REEP2 SLC14A1 SLC39A10 FZD6 ATP5PO LRRC1 MAP1LC3B HOMER1 FFAR4 PROKR2 GPNMB RPL9 PIP4P1 MARVELD2 SLIT1 KCNH2 LIAS TDRKH VPS37D CACNA2D4 TGFBR2 DAG1 LMTK2 NBEAL1 SLX4 SPAG1 INPP5F NXF1 PRKDC PSME3IP1 PPP2R5E MROH7 PDZRN4 CPED1 OXTR CBY2 CLDN5 CBX8 CATSPER2 SLC38A12 KSR1 PRKAG2 CNIH4 SLAIN1 MCAT PDIK1L MMS19 CDKN2D BICC1 FKBP1A EXOC8 ELOVL2 COPS4 CD22 STARD6 PANK3 SEC14L3 IDE CNMD TAF1 CCDC85C ADAMTS7 PDE1B CCR7 SYBU UPB1 CALD1 TLK1 MYPN TBC1D25 TIMM23 CYP11B2 P2RX3 POLE2 INSL3 HOMER3 AGMO NTRK1 PGS1 SLIT3 GLO1 RAB37 TAFA4 ESYT3 TRPM7 MACF1 ABHD14B FLT3 XPNPEP2 GLI2 RGS20 BRSK2 NRTN MARVELD3 NPTX2 STX12 DOK1 UNC13C DSCAML1 SIK3 PEMT SPATC1 MPC2 TRAPPC9 MAST3 ADNP HRNR TNFRSF21 KCNIP1 SH3D19 PHLDA3 ANKRD44 LRRC23 DNAH17 RFC4 YWHAB SHOC2 FBXL2 CST3 MSC ITGA9 TRIM59 LNPEP WFIKKN2 HIRA SUZ12 MAN1C1 GCC1 DBX2 RAD54B DNAJC27 LANCL1 FGF20 ANKRD34C CPT1A NAGPA IFT38 TNRC6B MCM6 ARHGAP44 TMEM50A BNIP2 GNA15 PRICKLE2 SCHIP1 CNNM3 ST8SIA6 LMBR1L THUMPD1 TBX18 HGSNAT NACC2 TNRC6C MAPK15 SVOPL SNW1 PHF19 JPH3 RBM20 HEXA IL4I1 VAX2 MIEF2 VWC2L MS4A1 DDRGK1 ANKRD63 CHN1 SLA2 PKD2L1 SUN5 ARID1A PMM2 EIF2AK4 PAX4 OTX1 NT5C1A CENPF TACC2 FEM1A KIF21A FNBP4 SENP6 CCNJ GPER1 MRPS10 NDUFAF6 CASK ITPR2 BBS1 SCUBE1 VPS39 CNKSR2 MAPKBP1 PALS1 NOD2 MIPEP NDUFV3 KCNC1 DNAH9 ARL6IP6 NF2 XK ITSN1 ELAVL3 PTPRO GBX2 HAVCR1 SYNJ2 DVL2 MAP2K5 PPHLN1 KLHL23 WNT7B PTX3 ATP9A AIF1L GIGYF2 HEPHL1 MANF MEGF6 CNTN1 EIF2B5 MCM9 CAPN10 DNAJA3 VCL ZDHHC6 FLYWCH2 NAA35 SNAP23 TFAP2A SRRM1 HTATIP2 CARTPT ABHD2 TOP3B LRRC3 LRRC28 RCSD1 VGLL4 CLDN10 DNAJA2 NME1 SEMA5A APBA1 GUCY2F BCAS3 DUSP26 LENG8 NEK11 STK39 TACR1 CLPTM1L TBC1D32 SPC25 GRK4 SPATS2L ABCC10 MGAT5 SIAH1 RNF215 NKX2-4 WDR48 SHROOM2 TRMU RNPEP FOXJ2 KCNA6 EGLN1 ZMAT5 IQSEC1 NIPAL2 ACSS1 TAB1 SLC6A2 SLC12A2 ING4 GNAI2 HMGB2 PFDN5 CYB5R3 HSD17B8 SLC8A1 TBX1 DDHD1 HAND2 ARFGEF2 BRIP1 STX5 NEDD4 SSRP1 SNX30 MAPRE2 MISP GPM6A CBX4 SPATS1 EPHA10 SLC9A8 PTPDC1 TPPP GRIK2 PTK2B SYNJ1 SEC22B COL27A1 PCM1 CHST5 NUP58 WWOX CAPZB PCDHB9 ARHGEF12 LMCD1 ZBTB38 PTK7 RPP40 CYP7B1 POC1A IDH2 GRHL3 VSTM5 GCAT GRHL2 CREG1 CAV2 LTBP3 IKBKB RPTN OAF CAPN13 ITPRID1 ADCY2 MCM10 TYW3 NTRK2 SALL1 DNAH10 HSDL1 BASP1 ITIH4 NIPAL4 FGFR1 KIF27 FAM227B CHRM2 MTCL2 IGSF11 INKA1 MAP3K13 PLS1 SFXN2 GPD2 CMKLR1 PPP2CB NHSL2 UPK3BL1 USP54 MAN2B1 IMP3 MUC4 TRPS1 DDOST TRIP11 GRSF1 DYNLRB2 STAC2 TTC27 DVL3 NECAB3 CCR6 FGGY FOXL1 PPIF MAPK9 LACC1 MSMO1 CAMK1D TBK1 CACNA1E PUS10 GPR18 MET PRDM8 SMOX JAKMIP1 MSRA KLHDC7A EIPR1 C1GALT1C1 BAD WNT3A TRPC6 EEF1A1 NCOR2 KANK1 DHRS13 CACNA1A TLR6 ARSJ RASGRF1 PRND NSFL1C MMP17 MYO5B CALCOCO2 RIMS1 RNF145 NXPH1 NOL6 E2F4 RASD2 FGD6 GIMAP1 ISX ENTREP1 PIP5K1B LSM14B TLN2 TIPE3 SLC6A19 CENPA ELMO2 LOXL1 BARX1 BEGAIN CEP250 ERC1 ITGA1 PFKM ZNF319 KAT6B LHFPL3 RUNX3 SUGCT TMEM231 KIF14 ARHGAP15 TULP4 USB1 SHB ATG10 HERC6 EIF1AX CARD10 IGF2BP3 CMIP WWTR1 CRHR1 MAGEE2 LPXN CLEC10A TCF3 DENND2A INVS LGI1 COG1 TOX2 TATDN3 SLC25A48 SLC3A1 ALDH4A1 PIGS PARP11 ADARB2 PARD3 FOXB2 EPC2 IL22RA1 HNRNPC MANSC4 MRO SLC35F2 A1CF RORB SIAH2 AGAP1 EHD1 GLT6D1 ARID1B H2AC8 TNS1 FGF6 PSMB5 MYOCD NRP1 LDLR CDIP1 NOA1 PIGP EIF4G1 ARF4 PLCZ1 FGD2 FBXO34 KREMEN1 NAV1 TRA2A ZFP42 RNFT2 CDK2AP1 IPO5 SRF TSPAN15 ADSS2 ANP32A DTWD1 ZFPM1 B3GALNT1 ABHD5 KIF19 RBMS3 ADRA1B PDE11A GPR137 TDRD9 LY6G6D ILDR1 PNKD FBXW11 GPA33 RIMS2 PRIM2 ATP5PF ASCC2 FADS2 S1PR2 HABP2 KRT35 TBC1D2 TUBGCP3 CERS6 PSEN2 UNC5A CEP104 HDLBP PTHLH NDUFAF2 POPDC3 GUCY2D DSG2 FIGNL2 MAP3K5 H2AC4 RNF144B TRAPPC4 SH3RF1 TMEFF2 KCNN4 ABCC4 ACTN2 DCLRE1C N4BP2 DNAH1 ENO2 CENPB BRF1 RCOR3 FAM174A CPEB1 GOT2 CDKL2 DEK MTAP HHAT CMYA5 STAT3 HIVEP1 SLITRK5 CDK5R1 LRRC49 CARMIL1 MDGA1 CACNB2 PPP1R12B CDK14 STX3 DNAJC25 IQSEC3 SLC13A1 SLC22A4 ARL1 DDX19B HIVEP3 FBXO10 ZC3H3 GATA2 RANBP10 METTL25 DCBLD2 TMEM117 ZMYND11 CNOT6L FOXR1 FBH1 MSI1 RTBDN PMFBP1 ATP13A5 KIF1A ZMYND19 CABIN1 ZDHHC19 EHBP1 PTGS1 GSG1L REST EPS8 SCAP KIFC2 CHRNB4 ADAMTS9 PIK3C2G RFX2 IFT52 GATA4 BCAN ANO7 NRP2 DDN PURB MAP3K9 FAM53A DYRK3 ARRDC5 CSNK1E NOD1 RXRB NCOA3 ASB6 LYST PER1 NOS1 BACH2 MORN1 LOXL3 SYTL3 OTULINL SAPCD2 TBC1D22A MYO1E PWP2 FBXL15 GPR83 PELO RAD51B ATP6V0E2 PTPRE FRMD3 TPM1 SLC25A32 HAGHL PHLDB2 ANKS6 NUDC HSPB8 GAPVD1 SHISA3 CCDC88A MYO3B MAP3K6 RNF41 ATP5IF1 NDRG4 KBTBD12 LUC7L3 BIRC6 MAGEB18 FOXJ3 ZDHHC23 TRIML1 CCDC78 GTF2I BHLHE41 ASF1A BHLHE23 GADL1 RGS12 PRRT3 EIF3H MYO1G STRC ZBTB37 ZBTB43 WDR59 CRTC1 GNPNAT1 CHDH RYR3 TMSB10 FUZ TBC1D30 PSTPIP1 TTC28 ATOH8 PSEN1 USF1 CELF5 DOCK9 PMP22 SGPP1 CKM PANX2 SPOCK1 CDC50B H1-0 WSCD2 DLG1 BSN MOB3B PRDM1 GMPPA CITED1 TSGA13 SKIC2 SMAD6 RIN3 ANKS1A NOVA2 SESN1 RRP7A ANO1 DEF6 ZCCHC3 PALLD FKBP5 TRIB3 MLLT10 NUP210 RTP1 VIPR1 KDM4B MS4A15 NODAL ENTREP2 KATNA1 KHDRBS3 NPAS2 ADAMTS17 SS18 POLR2B PDHA1 ASNS DLK1 ABHD11 LIFR PPIB ASB11 GSR TEAD3 RAMP2 STN1 PTPRM DNAJC8 SLC27A2 ZFAND4 CLVS1 CYP46A1 KCNJ10 LRRC10 PAX9 PAH TDRP ACTN4 KIAA1217 BPIFB2 SNX19 TRIP4 GBF1 ASB3 TSG101 KBTBD3 MRPL15 TTC29 PLEKHG2 RAB14 AASS RAB3GAP2 SH3GL2 EIF2AK1 AP4S1 RAB30 TTYH3 SPRED3 CYTL1 CDK13 CCT8 MYH10 FBXO21 RRP36 SULT2B1 RHOU RBFOX2 HECTD1 PPIP5K2 IGSF9B FAM3D GARNL3 TMEM151A SELENOO FAM217B HTRA3 NPDC1 OMA1 ALOX5AP RELB B3GNT9 TMEM47 LIF TRPM8 TRIM67 G0S2 BMP8A NUP155 SYT7 PEX11B PRG4 SLC67A1 UQCC5 MAP6D1 MINPP1 KREMEN2 NETO2 GNB1L DIP2A TLX2 SASH1 RTN4RL2 ARHGAP23 FIBCD1 ZSCAN20 GALNT7 CNGA3 MAB21L2 KCNK4 LAMP2 ARHGEF10 SFT2D2 VAC14 CELSR3 PITPNM3 RIPOR3 HHIPL2 PRKAR1B SRCIN1 ADCY3 DACH2 SEC14L2 APOC2 SPEN CEP192 SHROOM3 SMIM15 MEMO1 DGKI NIPSNAP1 USP16 HPN DAP SLC39A7 RALGAPB ERBB4 WWC2 GPAA1 GATC ITGB5 TNNT2 RASSF3 PPARD ABT1 CREB3L1 PLSCR1 VCPKMT SPACA7 ARHGEF1 EEIG1 INHBB EIF5B USP2 PEBP4 DSPP NDUFS6 MYH2 MAPK10 PDCD7 UPP1 TRIM44 MKX AFTPH VEZT MOSPD3 SURF6 ERLIN2 DNM2 ARSB RMND5A SEC61A2 IRF2 NPHS1 FAM43A RNF169 RASGEF1A MVB12B ATRN KDM4C CHIC2 TMUB2 LAPTM5 TBL1XR1 PITX1 KIF21B GRIK5 CABP2 NSL1 STAMBPL1 TRIAP1 NTNG1 LAMTOR3 RNF40 CDC25B HTR7 AASDHPPT ZFR2 LHX8 MIA2 KCTD3 FAM135B UNC5B GMIP ARPP21 DGKZ AGPAT4 ANKFY1 ARHGAP22 SZT2 SYT17 PHACTR1 MYO1H B3GLCT KCNG3 IGFBP4 TTC7B YTHDC1 DNAJB12 ZC3H7B RASSF2 FAM135A CADM3 NRF1 ALDH1L1 TEX2 RBM26 KIF18A RIF1 MBNL3 MAPK8IP3 AHR PAX2 VSTM2A FBXO11 CDC42EP1 CACNG2 WDR47 FLRT1 CLIP4 RCOR2 SLC35G1 PDE4B BTNL2 HNRNPA1 ST6GALNAC5 SYNGAP1 C2CD2 RBPMS CRYZ GLIS3 SH3GL1 NRXN2 PDZK1 UBXN7 ELFN1 CXCL12 AGFG1 VPS13D CNN3 MBTPS1 STT3A SNRK DOCK8 TRMT10C EPHA6 CNNM2 EML4 SLC41A2 TLK2 RARA TNIK QRFP SOX5 MATN3 MAGI2 VASP POMP TERF2 FKBP9 NHSL1 FRMD4B MED12 MICU3 UBA52 CCL28 HIBCH TEX29 VPS37C MON2 CBX5 MOB4 FANCD2 PDP1 TSPAN5 UBR7 PRKCI BPIFB4 SPSB4 SPEF1 PRKCA TMEM163 PRDX6 DLK2 GRIN3A CD4 UHRF1 STARD8 FRMPD3 MLLT11 CIAO3 SPTLC3 CSNK1D MMP9 VSX1 CCM2 ACSF3 RFX1 MRPL16 ARSG TMEM202 GP9 AMPH UGCG GPS1 TCTA RAP2A DAND5 DMXL2 TLDC2 SPECC1 H2BC3 NECAB1 FSTL4 RHOQ GRID2IP PTER FRMD5 ERLEC1 MXRA7 SNX29 MYCBPAP KRT75 DISP3 PDK1 PIK3R2 ERRFI1 EXOC3L1 GGPS1 CNPY4 RNASE13 NIM1K KLF3 LHFPL6 OXSR1 NKX1-2 SLC44A5 WWP2 DPAGT1 MICAL3 CD300A TJP2 BUD13 SPRED1 FBXL17 CHST7 ZBTB16 PDZD8 RICTOR METAP1D LGR6 MYOM1 CCDC157 LSS GNAZ SIPA1L2 COA5 ARID4B ARMC7 PDRG1 MCU AVEN DAB2IP SLAIN2 ISL1 PCDHGC5 TOX BBS9 ZNF106 COL14A1 CLPS CD2AP ATP13A3 FBXO3 RPL3 RAET1E SLC13A3 PCDH10 RASL11A LRATD2 BAIAP2L2 FREM3 MAP7 LPIN2 MED27 CDK16 HIGD2A TMEM26 MYRFL ESRRG NCS1 SCML4 AKAP7 TMEM87B PCGF5 OTUD3 SCN1B H3C3 SGCA WDR70 CCDC177 CASC3 SLC25A51 B3GNT5 ADRA1D MICU2 MAL2 PSMB11 TLCD3A CDC42SE1 MARCKS MUC5B ADCY5 FAM114A1 FAT4 SRRM3 MAD1L1 ABCB5 CACNA2D2 STRN3 UBXN4 PPP1R3B DNAAF1 SLC4A11 NAE1 UQCR11 SYNDIG1L KLHL20 TRAM2 TCF7L1 ZPR1 CACNA1B RRP9 SMARCD3 CACNA1H ANKLE1 RAB34 VPS26C KMT2B MATN2 RUNX1T1 PRICKLE1 KCNJ4 ANO6 KIF26B CLK1 SLC24A2 RAB28 KCNJ6 DNAJC3 AIG1 UAP1 DUSP16 BTBD9 ALOXE3 TNFRSF1A TESC SRP14 IYD SLC38A5 DMRTA2 PELP1 RPGRIP1 MAK16 SERAC1 RAB3IL1 GPSM1 HES3 RASGRP3 GBA2 DIMT1 TXLNG SHISA6 EML5 RYR2 LINGO2 SUV39H2 UBE2G1 PATL1 MORF4L2 ZFP57 MAP10 PHF10 AKIRIN1 TMEM87A PDE4DIP CMTM4 EPHA3 IQUB NOX3 DACH1 ME2 HMOX2 CDH2 NELL2 SERINC5 DGKG LRRC4B SLC7A9 PDIA3 NUP214 DRD2 TMPRSS13 ZDHHC18 CNKSR3 KCNV1 AFG1L PDYN NT5C2 FBXL16 TOB1 MAP3K11 MYH6 DDX55 AGO3 CAPN11 ARVCF MADD CWF19L1
Column: pbio.3001085.s010.xlsx-Fig_S8E-GENE_LIST_UPLOADED_TO_ENRICHR_MNT_KO_3T3_ONLY_2084_GENES

Genes (14): PGK2 TNP1 TNP2 MLX FASN CREM MNT XBP1 DDX4 PRM2 PRM1 GPX4 GAPDHS BCL2L11
Column: pbio.3001085.s010.xlsx-Fig_S9F-GEO2R_Expression_vales_from_GSE6969_GKP570

Paper: PMC8528285 (part 2 of 2)
